Paper: PMC5344920
Source: Rummagene, which extracts columns of genes from supplementary tables. Genes are given as human symbols even where the study used another organism, and not in the table's order.

Column: fphar-08-00110.nxml--Factor
Caption: Table **1**  Transcription factors for which promoter motifs are found in the genes identified by COMPARE analysisEmBP-1bOpaque-2ZNF766GCR1CEBPBRELc-RelGat4TCF7L1Zfp105Tcfap2eCEBPAIRF-2ATF6ROMCPRF-1CPRF-3
Genes (9): ZNF35, REL, TCF7L1, CEBPA, ZNF766, ROM1, CEBPB, IRF2, ATF6

Column: Table_1.docx-0-Genes_correlated_with_sensitivity_4
Caption: > 0.55 for standard COMPARE and R < -0.55 for reverse COMPARE (Supplementary Table **S1**)  Click here for additional data file
Genes (30): TP53INP2, EIF2S2, NDUFA9, SOAT1, TSPAN8, TANC2, GM2A, PXK, SRPX, ITGB4, APOM, MAG, ATP6V1F, LMO7, CSMD1, RPS16, PLA2G2A, ARHGEF5, EPSTI1, COMMD1, CYP3A4, QKI, PDE6G, LAMTOR5, PDZD2, FAM169A, MAP6, S100P, MUC13, LYZ
